Paper: PMC4222229
Gene lists read by software from the paper's tables and supplementary files (Rummagene). Names were converted to human gene symbols, whatever the organism studied; row order is not kept.

Column: Table_1.DOCX-0-Gene_Name
Caption: Click here for additional data file
Genes (30): ADAM2 APOBEC3B ASB18 ATXN1 C8A CAPN14 CYP1B1 DCHS1 DELE1 DNAH14 DSEL EPX GPAM MUC16 MYO15A OR10P1 OR1S1 OR2T8 OR4D2 OR5AU1 OR8D4 PKP1 PREPL RUBCN SERPINB4 SH3D19 SLC22A6 SVIL TARBP1 ZNF106
